Paper: PMC3786475
Source: Rummagene, which extracts columns of genes from supplementary tables. Genes are given as human symbols even where the study used another organism, and not in the table's order.

Column: BMRI2013-354582.nxml--Gene_name
Caption: and rFSH CC samples, respectively (fold-change, FDR, and annotation are in Tables 1 and **2**)  List of genes that were significantly upregulated in rFSH CCs compared with HP-hMG CCsITM2AH19PSPHGALZNF528NFKBIZFAM84BCOL3A1DKFZp451A211SPARCL1PTERNFIBMXRA5GALNTL2SUPT3HDDX17TNFAIP6MTUS1RP1-93H18.5LOC92196LOC401317CHAC1STRN3OSBPL10GLIPR1BTRCTNFAIP8PMAIP1RBM24LOC388796LOC157278GREM1OSBPL6CREB5CAMK1DCCDC58LRRN3HS3ST3A1ARSDENDOD1ZNF521DFNA5PSD3LOC283070COL1A1SPOCK2ATP7AMT3DDIT3
Genes (41): ARSD, ATP7A, BTRC, CAMK1D, CHAC1, COL1A1, COL3A1, CREB5, DDIT3, DDX17, ENDOD1, GAL, GALNT15, GLIPR1, GREM1, GSDME, HS3ST3A1, ITM2A, LRATD2, LRRN3, MIX23, MT3, MTUS1, MXRA5, NFIB, NFKBIZ, OSBPL10, OSBPL6, PMAIP1, PSD3, PSPH, PTER, RBM24, SPARCL1, SPOCK2, STRN3, SUPT3H, TNFAIP6, TNFAIP8, ZNF521, ZNF528
